Paper: PMC11646571
Gene lists read by software from the paper's tables and supplementary files (Rummagene). Names were converted to human gene symbols, whatever the organism studied; row order is not kept.

Column: bpae089.nxml-Table_1-Case
Genes (6): C2, C3, C7, C9, PLAC8, SUPT20H
